Paper: PMC10142806
Gene lists read by software from the paper's tables and supplementary files (Rummagene). Names were converted to human gene symbols, whatever the organism studied; row order is not kept.

Column: 12916_2023_2866_MOESM8_ESM.xlsx-all_typeCell_treatedVSnon_treat-gene
Caption: the Seurat package. A total of 155 DEGs were obtained; 97 were upregulated, and 9**8**  Additional file 8: Table S6. 155 DEGs in gene expression of each cell subtype between sensitive group and resistant group
Genes (135): FCGBP, OSM, SELENOP, S100A9, MS4A7, CCL4L2, STMN1, VCAN, IDO1, TMEM176B, MS4A1, CLDN3, CXCL1, LGALS3, BATF, VWA1, F3, DNASE1L3, SNX10, SERPINB2, REG3A, CCL20, PRSS2, HLA-DQA1, CEACAM5, COXFA4L3, SELP, RSAD2, LGMN, CST3, APOE, SLC40A1, ZG16, MT1H, HLA-DQB1, CXCL9, ITLN1, IL1B, LTB, PGF, ID1, MS4A6A, HES4, IFITM3, TFF1, CXCL2, ISG15, CXCL13, ALDOB, LYZ, TFF3, FUCA1, HLA-DRB5, IL1RN, PLD3, MAFB, CLEC4E, CCL3L1, CAVIN2, C3, EREG, MMP9, PTGS2, REG1A, HLA-DPB1, CPE, HLA-DPA1, THY1, REG4, PI3, CTSG, C1QA, CFD, STC1, CPVL, FN1, SLAMF7, HILPDA, RNASE1, CXCL6, COL6A2, IL24, APLN, C1QC, TUBA1A, REP15, HLA-DMB, ESM1, NEURL1B, ACP5, TRPM2, DAB2, PALM2AKAP2, INSR, IGLL5, MMP12, HLA-DRB1, BIRC3, LCN2, TNFAIP2, HAS2, MUC2, ENG, HBB, CCL3, HSPA1A, MZB1, HLA-DQA2, FTL, C1QB, IGFBP3, JCHAIN, SERPINE1, TMEM176A, FTH1, S100B, CXCL3, CRYAB, HLA-DRA, APOBEC3A, CCL4, TCF4, LGALS1, CCN2, CCL19, CSF3, CXCL14, CTSB, SPINK4, IL1R2, S100A8, SLPI, SPP1, KRT19, PLAC8

Column: 12916_2023_2866_MOESM10_ESM.xlsx-Common_Genes_list-IGLV1-40; 12916_2023_2866_MOESM11_ESM.xlsx-Input-Unnamed_0
Caption: among 1454 pseudotime-related genes and 155 (deduplicated) PD-1 resistance-related genes (Fig. 4D; Additional file **10**)  Additional file 10: Table S7. 130 common genes among 454 pseudo-time related genes and 155 (de- duplication) PD-1 resistance related genes
Genes (109): KRT19, BATF, STMN1, F3, CLDN3, IL1R2, TMEM176A, ACP5, TUBA1A, IL24, HLA-DQA2, HSPA1A, MS4A1, HLA-DMB, MT1H, CXCL2, CCL4, SLC40A1, CCL4L2, CLEC4E, IL1B, TFF3, MMP12, CAVIN2, S100A9, PTGS2, CPVL, IL1RN, SPINK4, MS4A6A, FTL, ZG16, FN1, REP15, ITLN1, PLAC8, TMEM176B, ISG15, HLA-DPB1, CPE, CCL3, IFITM3, LGALS1, PI3, RNASE1, ID1, IGFBP3, COXFA4L3, APOBEC3A, HLA-DRA, CEACAM5, CXCL1, IDO1, LTB, FTH1, CTSG, ENG, LCN2, IGLL5, S100A8, LGMN, CXCL3, EREG, CXCL13, CXCL14, SLPI, REG1A, DAB2, PALM2AKAP2, CCN2, MUC2, INSR, REG4, JCHAIN, CXCL9, COL6A2, CST3, MAFB, HLA-DQA1, HILPDA, SPP1, C3, ALDOB, CCL20, SLAMF7, CCL3L1, TFF1, LGALS3, CFD, HLA-DRB1, SNX10, HLA-DPA1, NEURL1B, BIRC3, C1QC, OSM, C1QA, VWA1, LYZ, THY1, HLA-DQB1, SELENOP, FCGBP, DNASE1L3, C1QB, S100B, MS4A7, REG3A, MMP9

Column: 12916_2023_2866_MOESM5_ESM.xlsx-train_monocle_DEG-gene_short_name; 12916_2023_2866_MOESM6_ESM.xlsx-Monocle_Time_diff_all-gene_short_name
Caption: feature genes were found to be differentially expressed among the cell subpopulations (Additional file **5**)  Additional file 5: Table S4. 1623 differentially expressed genes in 9 cell subsets
Genes (1515): CCL19, CDX1, PLAUR, CXADR, CST7, SELENOM, CKS2, IL2RA, MUC20, CXCL5, MEP1A, ANG, CES1, IFITM3, TNFRSF4, FABP5, PITX1, PDPN, CDCA3, ACP5, HLA-DPB1, CIBAR2, RCN1, TFPI, TINAGL1, ABCA1, CA12, SUGCT, HBEGF, UACA, LAMB3, ALYREF, ADAMDEC1, TST, H2BC8, RAB25, EFNA1, SLAMF8, S100A2, KLRD1, PLPP2, KRT8, TOP2A, SPDEF, GALNT7, LILRB4, CTSH, MUC12, NT5DC2, LTC4S, CDCA7, KPNA2, BEX3, CDCA2, CPVL, UCN3, SGO2, RHOQ, CDH1, DSP, TSPAN15, EPHA2, PRC1, DNASE1L3, ASCL2, HOOK1, GSTA1, FAM110D, BATF3, FAM111B, A2M, MUC2, HEY1, LTBP1, CHN1, CCNB2, GPR15LG, COL3A1, IL1A, PDGFD, LILRA4, PARM1, MSMO1, PLA2G7, DYSF, CSF2RA, COXFA4L3, CISD3, COL6A2, ASPH, IMPDH2, IER3, BIRC3, CST1, TNIP3, TIE1, PLXDC1, MEOX1, HLA-DQB1, ELAPOR1, CDKN3, H2AC14, MAP3K20, RAB13, CCL22, KLRC1, TFF1, GZMA, HJURP, CKAP2L, SLC51B, PSAT1, AP1M2, ITGA5, GM2A, ALKAL2, RGCC, APOL1, GNG11, KCNMA1, FLT3, CTSL, CPE, HLA-DQB2, RASGRP3, CTSC, GGH, CTSG, DIPK2B, CYP7B1, SLC7A7, MB, FN1, TNF, HERPUD1, DTYMK, SPC25, HRCT1, TUBA1A, GDF15, PGF, HCK, ANKRD22, TBX10, ARHGAP29, ITGA8, MS4A1, FAM20C, FCN1, DTL, EDNRA, EPAS1, CCND1, FCGR2B, CLMP, FILIP1L, UNG, DACH1, IGFBP2, MFGE8, FCER1G, CLEC11A, RHBDL2, MCM4, TPM1, RGS5, CENPA, PHF19, GUCA2B, CLEC14A, H1-0, TTR, CTSK, PRR15, NDRG1, ENTPD8, TSPAN12, DLL1, ASS1, THY1, LYZ, AHNAK2, TMEM176A, THBS2, PCSK1N, COX7A1, JSRP1, ENG, SAPCD2, TNFAIP6, OSBPL1A, CADM1, PSRC1, PIMREG, CFH, FOXA3, GNLY, CCDC102B, PODXL, KRT7, FLT1, TSPAN1, NSG1, HK2, FGFR1, EBNA1BP2, PDGFA, HLA-DQA2, FGFBP2, LAMA3, CHP2, CENPM, PROCR, BCL2A1, ZNF683, CXCL2, LILRB2, S1PR1, AURKA, ALDH1A1, PDLIM3, C1QA, CEACAM1, C1orf162, COL1A2, LGALS2, PILRA, PPP1R14A, SAMD5, ZWINT, TTC39A, DLGAP5, CMBL, CD24, BCAT1, VMO1, CDK2AP1, C1QB, CCL3L1, GCNT3, TOX3, DMBT1, PRR11, KIF19, TWIST1, H3C2, TUBB4B, WFDC1, HMGCS1, PAPSS2, PLN, TCF21, ESRP1, RPA3, PON2, ICOS, PDK4, LGALS4, SLC26A2, IL1B, CD8B, GCG, H3C8, KRT17, ENHO, NCF2, TMEM61, PLD4, TMEM106C, KRT81, MUC17, SPI1, LAMP3, GADD45G, KIF11, KIF20A, GPRC5A, SPIB, ITGB2, S100A6, ADAMTS9, LAIR1, SHCBP1, TMPRSS2, ACAA2, LIPA, CDS1, PKMYT1, SHE, PLA2G2A, MAD2L1, ID3, CCDC71L, NUPR1, LCN2, TCEA3, MT1H, BCAS1, OSM, NR4A3, CD59, CKMT1A, MSRB3, PEG10, CD68, CLSPN, S100B, MKI67, IGFBP4, TASL, FCRL4, PDGFB, CDC20, C4BPB, ARHGAP11A, TMEM98, FABP2, HEPACAM2, CKAP4, KIF2C, VWA5A, RRM2, CGN, SULF2, ACAT2, LDB2, TIFAB, SLC39A5, CST6, PHLDA1, IL21, CAMP, P2RY13, CLDN15, JAG1, EMP2, PMEPA1, CD79A, CDC6, MMP23B, AKR1C3, TMEM176B, AZGP1, CAV2, ATF3, CD14, HSPG2, CEACAM6, IDO1, MMP2, SERINC2, LRRC26, PLIN2, PLA2G10, SERPING1, GNA11, CLU, LTBP2, GBP1, COL17A1, STMN2, ITGA1, S100A14, STXBP6, FKBP11, FCRL5, B3GNT7, IL2RB, TNFRSF17, HES1, REG1B, NEURL1, XCL2, ANGPT2, FKBP10, GGCT, DNAJC12, SPARCL1, HES6, TNS1, PTPRB, LRRC32, OLR1, CENPH, ITM2C, CAMK2N1, CCR10, ERG, FOXA2, LILRB1, C2, CYP27A1, ISG15, PTTG1, AQP3, SLC26A3, SNRPD1, CFTR, C1QBP, COL4A2, CCR1, SCGB2A1, CTDSPL, CKS1B, HSPA1A, CACNA1A, CDCA8, CRIP2, GMNN, IGFL2, ACY3, NDC80, FOXQ1, CCL18, ECM1, RHOBTB3, VIL1, C3, TMC5, LAMC1, PALM2AKAP2, LGALS1, HSPA2, COX4I2, CTSD, WNT5A, ADIRF, ASPN, SIGLEC12, HMGCS2, LRATD1, FOXP3, TRABD2A, CRB3, VSIG4, IL3RA, CCNA2, CX3CL1, IL1R1, PDGFRB, ADAMTS8, PYY, TPSG1, RHEX, SOD3, CSF2, REG4, TGFBI, RAB3B, IDH1, SLC28A2, TVP23A, LGR5, STMN1, CH25H, TPH1, AREG, PXDN, COL1A1, DKK3, CCL4, ADM, CD55, ST6GALNAC1, MGST3, RBP7, COL7A1, CCL28, FFAR2, GATA2, GEM, MRTO4, FCGR1A, RASSF4, TMEM47, CAV1, CST3, LAMC2, SMIM22, NT5E, UGT2A3, TNS4, MCAM, TSPAN13, ACTA2, IFIT3, EGLN3, B4GALNT2, KRT5, CTSB, TREM1, BLVRB, PCDH18, GNG4, CXCL10, NMB, CAVIN3, UBE2S, PAPPA2, CTSW, IFI27, PLCB4, STEAP1, APOE, ATAD2, BRCA1, NCAPG, TRIM29, RAP1GAP, CNN3, IL24, XCL1, NME1, FPR3, CALHM6, RBPMS, LGALS3, BATF, ITLN1, FUT7, TPSAB1, BEST4, ADAMTS5, RCN3, TIMP3, FEV, INSM1, BNIP3, KIFC1, COL6A3, CA4, KIF15, ZG16, BACE2, CHAC1, TRPM5, COXFA4L2, PTN, SLC38A11, P2RY6, TNFRSF13B, PERP, SIAE, TESC, CD163, PLD3, KRT86, EBP, TPM2, RAD51AP1, DUT, TNFSF11, MT1F, ADGRL2, B3GALT5, RACGAP1, CRTAM, JPT1, PDLIM4, TRIB3, PTGS2, BUB1, ADCYAP1, SDC4, DPEP1, SERPINF1, REG3A, CYB5A, ERBB3, GPR153, SCD, CDK1, CD300A, MYL9, ACTG2, TFPI2, LAIR2, FAM167B, MCM6, SCG3, MAP1B, INHBA, ALDH1B1, ORC6, L1TD1, ITGA2, BDKRB2, CPM, CTHRC1, SLC44A3, IGLL1, SPARC, IFI30, SOX7, SNX10, GNPNAT1, PLXDC2, TFF3, PDZK1IP1, KCNE3, EDNRB, APCDD1, COL5A1, CD207, MS4A6A, ATF5, MMP7, COL6A1, HTRA1, ODC1, UHRF1, TCL1A, PPIC, DUOXA2, CKB, FSTL1, PLTP, NKG7, PLBD1, KDELR3, IL18, VCAN, TENT5A, CREG1, AURKB, PHLDA3, FDFT1, ERRFI1, BIK, CHI3L2, MARCHF1, SELENBP1, TNFRSF11B, MAP1A, ABCB9, NRXN1, C3AR1, KIT, FOLR2, GMDS, MT1X, PRKAR2B, IL1R2, RHOV, ZNF703, PECAM1, SULF1, TUBB, NFIB, NIPAL1, ANXA2, CCDC34, MFAP5, NEK2, CCDC80, SMIM31, GALNT5, FANCI, LDLR, FAM3D, KCNK1, C1S, IL17F, GASK1B, MUC5B, NRARP, RAMP3, HMOX1, CHL1, ADAMTS1, ASPM, H2AC20, NCCRP1, APP, PPP1R14D, DEPDC1, PIM2, VSNL1, TCIM, FHL2, PRDM1, NID1, IL23A, BHLHE41, KRT1, HSBP1L1, CCDC3, SLC2A3, CDC45, SOX9, BMP2, ANTXR1, TSPAN8, DYNC2I2, TNFAIP2, RBP4, WARS1, INSIG1, SRI, BIRC5, GPA33, CD248, GUCY1A1, TUBB2B, ANXA4, PLS1, HELLS, AGR2, UBE2C, CERS6, PHGR1, FFAR4, OLFML2B, RARRES2, C11orf96, ANXA13, PTP4A3, HPGDS, KRT20, SMIM24, HMGA1, NOTCH3, MT1E, KIF4A, DDC, CD93, WEE1, MT1M, PRAP1, CENPE, OLFML3, MMP14, LTA, GPR34, XBP1, NECTIN3, HNMT, MS4A2, KLK12, ITGB4, SPNS2, C11orf86, AEBP1, CD36, AICDA, IL10, IL2, TPSB2, POU2AF1, MXRA5, PBK, LY6D, OTUD1, MUC3A, TMEM238L, ARFGEF3, CENPW, DDAH1, EVA1B, CFD, REG1A, FAM177B, SLC39A4, HSPA6, MDK, ATP1B1, IFI6, TAGLN, IRAG2, DCTPP1, TRIM15, RNASE6, UGT2B17, GZMK, GSN, CLEC9A, PHGDH, C1QC, COL14A1, NUF2, SLC18A2, LTB, IGL, H1-5, MFAP4, MMP12, APOBEC3A, MME, CLCA1, DSC2, H2AC17, HOPX, DLC1, PLS3, IGFALS, LIF, TUBA1B, IGFBP5, CDKN1A, PHACTR1, IGFBP3, CD300LF, TMIGD1, S1PR3, PTPRO, SLAMF7, CYBB, SIRPA, HCAR3, NR2F1, LAMP5, TPX2, PLA2G2D, RAI14, PCLAF, HIGD1A, NEURL1B, GPNMB, MS4A4A, CXCL13, KCTD12, KLRB1, H1-2, DUOX2, MAP3K7CL, PCOLCE, WFDC2, SOX2, ACSL4, SLC7A2, TIMP1, RNASE1, CES2, CD38, CRYAB, CKAP2, CCR7, HLA-DPA1, MGP, AIF1, MPEG1, RRM1, CSF1R, RAB31, ENC1, CCDC88A, SEMA3A, IFIT2, SLC25A5, FCGBP, FRZB, CAVIN1, IL17A, RAMP1, IGLL5, CXCL16, CCNB1, AKR1B10, ARHGEF15, MELK, PRAC1, C19orf33, C12orf75, PAFAH1B3, IRAG1, CLIC3, TTN, TIMP2, H2BC9, CD70, THBD, ACVRL1, SQLE, AQP1, MRC2, CXCL9, PTGS1, SCPEP1, TMEM238, INSL5, ASRGL1, CXCL3, TNFSF4, EFNB2, CD163L1, PKIB, GCHFR, NREP, MS4A12, ANXA3, EMILIN1, COL18A1, C9orf152, IL7R, GOLM1, TIGIT, SDC2, PCSK1, SLPI, COL5A2, CERCAM, TSHZ2, FTL, RANBP1, CLC, MXD3, CYP3A5, ANXA1, MNDA, NR2F2, CCDC144A, CLEC7A, NOS2, PLAAT3, CHGA, CHGB, FAT4, LSR, HMGB3, LHFPL6, HMMR, DERL3, SERPINI1, TOMM40, FCER1A, CENPV, MT1G, SLC4A4, SMOC2, AXL, EXOC3L2, ITGAX, SOX18, HRH2, HEPH, MYH11, TUBB2A, GPX3, SLC12A2, COL4A1, TMEM255B, DHRS9, GSTO2, IL1RN, ALOX5AP, SYNPO2, CKMT1B, MS4A8, CD86, HLA-DRB5, TMEM158, C1orf54, ATOH1, H4C3, RNF186, TNFRSF18, MAOB, NPDC1, TBX2, LOC102724971, PLEK2, IL6, PRRG4, CTSZ, PRR15L, CDHR2, SDR16C5, WLS, GPR183, EBI3, NXPE4, MS4A7, SNX7, FERMT1, TNFSF15, RGS16, CDC42EP5, ATP8B1, CTNNAL1, THBS1, CDC25B, IRF4, MAFB, ARL14, RGS1, SCG2, PCNA, CLEC4C, EREG, F13A1, FBLN1, NTHL1, MTCH2, SPP1, TM4SF5, HES4, CTSE, MALL, LAD1, FCGR3B, ZG16B, LMCD1, SYT13, LIMCH1, KIF23, KLRF1, GPR160, EI24, SLC7A11, PIGR, PTX3, IGF1, RGMB, OPN3, SAA1, CKAP5, CALD1, PYCR1, CA2, NOXO1, TYROBP, HDC, SLITRK6, CDKN1C, BEX1, GLUL, S100P, CAVIN2, S100A16, GPX2, MSLN, MCM7, ST3GAL4, CCN2, TNFRSF11A, LMO7, COL16A1, MYLK, CSTA, B3GNT6, PRF1, CASP6, GJB1, ADAM9, FOXM1, LMO2, MT2A, FXYD3, HECW2, ATP5MC1, ALDH2, CD1E, HSD11B2, DEGS2, FHL1, SLC6A8, HMGCR, AP1S1, CDH11, PROK2, VCAM1, PTPRR, SPON1, TRIM2, BRI3BP, ITGB8, GREM1, S100A10, TYMS, BASP1, SPINK4, UBE2T, MPZL2, CLEC10A, NCAPD2, CMA1, LAMA4, RAB42, PRRX1, CD72, CEP55, EAF2, C21orf58, EMP1, PRUNE2, MRC1, SCGN, RTKN2, CCL2, RPL22L1, SLC30A10, CDA, SLC67A1, EPHB3, FAM43A, CXCL14, SI, TM4SF1, SERPINH1, SLC40A1, CCL15, AKR1B1, MZB1, HPGD, FBN1, APIP, SPAG4, RND3, RHOB, GPR84, SDC3, CEACAM7, CRIM1, GGT5, PHLDA2, MMP11, ENAH, EBF1, FGL2, ACTN1, NID2, TUBA1C, CD160, DHRS11, ADH1C, SNORC, RARRES1, MCM3, CEMIP, CRYBA2, C2CD4A, SEMA3F, SLC6A14, CYSTM1, PPP1R1B, MSR1, KIF20B, RSAD2, CXCL12, TACSTD2, JAML, S100A9, SEMA6B, NTRK2, WWTR1, MGST1, CCND2, CTLA4, ISLR, GALNT8, CD7, MMP9, DEPP1, CFP, RASD1, SNRPF, KNSTRN, PCDH7, ECT2, GUCY1B1, NLRP3, SPINK2, SLC15A1, CLCA4, ITM2A, CEACAM5, TTK, BUB1B, SMC4, CRISPLD2, MGST2, CCL17, C2CD4B, GINS2, IMPA2, WNT4, SPINK5, ARSL, CDX2, DHRS4, SLC8A1, NEXN, CXCL11, RGS13, CYB5D2, AKAP12, PID1, RRAD, FCGR2A, TMEM141, TK1, KLK11, EGFL7, LAMB1, NQO1, H1-1, DUSP4, DEFA6, TROAP, SPON2, S100A13, SPINK1, DIO2, ID1, AOC1, ICAM1, F12, SAA2, CD1A, TMEM119, NOTCH4, COL13A1, PSMG1, TNFRSF9, KLK10, CA1, CDT1, TSC22D1, TMEM45B, EPCAM, KLK1, CCL4L2, GZMB, STAB1, MYB, HLA-DRA, KRTCAP3, TGFB1I1, NUDT8, KNL1, SACK1D, CENPF, FTH1, SLCO2B1, CDC50B, COL12A1, ADAP2, TMEM54, AGR3, IFI44L, PLPP1, CLDN3, MUC13, MND1, C1R, POSTN, MMP1, BGN, FPR1, DHFR, CD4, PLAT, SLC11A1, MAL2, SLC16A10, CENPK, CLEC4E, EMILIN2, CXCL8, FBP1, G0S2, MARCKSL1, H2AC16, LYPD8, NRP2, GALNT3, CREB3L1, SLC2A1, HMGN5, ARHGEF39, H2AZ1, ADAMTS2, SPINT2, HLA-DMB, HILPDA, RGS3, F3, BCL6B, FERMT2, MT1A, CD9, GPX8, PRSS3, SELENOP, HLA-DRB1, PTGDR, CMKLR1, BEST2, CPA3, SLC39A8, STAP2, CLRN3, ALDOB, IGSF6, PLEK, CCL3, HGF, SCT, CD177, CA7, RAB32, KCNMB1, CD200, SMAGP, PGRMC1, H2AX, OLFM4, IL4I1, LEFTY1, ANPEP, DIAPH3, HLA-DQA1, TCF4, EMID1, CD1C, FILIP1, DAB2, PLAC8, INSR, CD83, CENPX, PMP22, SUCLG1, PLOD2, CAPG, PALLD, SOX4, PXMP2, PLAU, EDIL3, CD300E, BCL2L15, TSPAN6, NCAPH, HSD17B2, SDCBP2, SERPINA1, LHFPL2, LSAMP, ZNF366, REP15, LOXL2, SAMD11, ATAD5, ANGPTL4, SCG5, EHF, HAMP, CDKN2A, ARL6IP1, FUCA1, NRG1, PTGDS, TNNT1, MISP, FGFBP1, SPRY1, MUC4, COX5A, SERPINB1, TNFRSF12A, GJC1, VPREB3, CXCL1, KRT19, CDHR5, MYBL2, LAG3, S100A8, CENPU, FCN3, SPOCK2, PDGFRA, CENPN, KLF4, KCNE4, PCBD1, IL33R, LILRA5, DUSP5, KIF14, SYT1, GUCA2A, NEUROD1, FABP1, TBX3, TMEM233, CHIT1, SERPINB5, TNFSF13B, SCIMP, LXN, HAS2, BANK1, IFNG, CCL20, NOX1, HEG1, PRXL2A, MUC5AC, CD40LG, VWA1, CCL5, SGO1, EDN1, EGR4, MEST, NOVA1, SGK1, CRYM, FBLN5, ZBED2, TPSD1, CLEC12A, ALDH1A3, FBLN2, HKDC1, FEN1, KLF5, VSIG2, SMC2, NRP1, TXN, NDNF, TNC, MAF, PLK1, EPHB2, GZMH, AKR7A3, PAPPA, ENPP2, FAM162A, IL22RA2, PI3, PCK1, LST1, S100A12, DES, LGMN, HMCN2, ZNF511, CHI3L1, FMOD, ADTRP, IRF8, DSG2, TRIM31, CCN1, PRSS22, LMOD1, DCN, TRPM6, MYC, F2R, NR1H3, HHIP, ETHE1, CDK4, IFIT1, DHCR24, CITED4, CAPN9, HCAR2, CMTM4, LSM4, APOC1, PKP2, HOXB13, ESCO2, CDH17, PTAFR, FSCN1, KRT18, MAOA, JCHAIN, FJX1, CDCA5, AQP8, COL5A3, SFN, CLDN4, RGS2, PRSS23, H1-3, LYAR, RETN, ANLN, NTM, ASF1B, SLC44A4, TCEAL9, PROX1, HMGB2, ANGPTL2, CALB2, SMIM5, NNMT, LUM, CNN1, EGR2, HSPD1, PIF1, DEFB1, BMP4, TUBB6, CD8A, MPC2, GTSE1, RASL11A, FCGR3A, PTCH1, SULT1B1, C5AR1, IGFBP6

Column: 12916_2023_2866_MOESM11_ESM.xlsx-Direct-Unnamed_0
Caption: 13.45, indicating that these two genes are most closely associated with CRC (Additional file **11**)  Additional file 11: Table S8. VarElect analyse of 130 common genes
Genes (88): LYZ, MS4A1, SPINK4, HILPDA, HLA-DRA, ENG, BATF, HLA-DRB1, S100B, CXCL14, C1QB, ZG16, SLAMF7, CXCL13, IDO1, S100A8, SELENOP, CEACAM5, LGMN, IGFBP3, MMP12, C3, INSR, LGALS3, SPP1, HLA-DMB, FCGBP, PTGS2, IL1B, REG1A, CCL4, MMP9, KRT19, LCN2, OSM, C1QC, FTL, HLA-DQA2, LGALS1, HLA-DQB1, TFF3, IFITM3, CCL3, DNASE1L3, EREG, PLAC8, ITLN1, TMEM176A, F3, CXCL3, HLA-DPA1, MAFB, CCN2, SLPI, RNASE1, CTSG, ISG15, CPVL, CLDN3, ID1, HLA-DPB1, IL1RN, SNX10, CPE, CST3, DAB2, PI3, CCL20, IL24, TFF1, ALDOB, COL6A2, REG3A, IL1R2, TUBA1A, STMN1, REG4, VWA1, BIRC3, HSPA1A, CXCL2, HLA-DQA1, CXCL9, CLEC4E, S100A9, MUC2, CXCL1, FN1

Column: 12916_2023_2866_MOESM11_ESM.xlsx-Indirect-Unnamed_0
Caption: 13.45, indicating that these two genes are most closely associated with CRC (Additional file **11**)  Additional file 11: Table S8. VarElect analyse of 130 common genes
Genes (21): PALM2AKAP2, CFD, COXFA4L3, CCL3L1, THY1, IGLL5, CCL4L2, JCHAIN, C1QA, TMEM176B, MT1H, APOBEC3A, NEURL1B, FTH1, CAVIN2, MS4A6A, SLC40A1, LTB, REP15, ACP5, MS4A7

Column: 12916_2023_2866_MOESM11_ESM.xlsx-Indirect-Unnamed_1
Caption: 13.45, indicating that these two genes are most closely associated with CRC (Additional file **11**)  Additional file 11: Table S8. VarElect analyse of 130 common genes
Genes (96): ICAM1, TCF3, KAT5, MLH1, FAN1, MT-CO1, MT-CO2, MS4A5, TMEFF2, TP53, PIK3CA, EFCAB9, AXIN2, RAB5A, HLA-DPB1, HAVCR2, CEACAM3, BAG3, ITGB2, JUN, IGF2, FPGS, MUC20, PPP2R1B, PMS2, TNF, S100A11, CEACAM5, FGFR3, HLA-DRB1, PTPN12, SRC, GUCA2B, HLA-A, CDH1, SETDB1, CHFR, PPFIBP1, CD83, BAX, CD276, CD8A, SCNN1G, TGFB1, MT-CYB, EGFR, TMEM176A, PMS1, EP300, PIK3R1, PTEN, MSH2, CCND1, POLD1, MECOM, AKT1, STAT3, POU2F1, CLU, E2F1, FOXA1, SMAD4, CUX1, HLA-DMB, EZR, EPCAM, EPHA1, NRAS, TLR2, HLA-DRB5, GNG11, CTNNB1, TGFBR2, PRKACA, PPP2R1A, HLA-DQA1, TXN, IRS1, MUC5AC, BRAF, CXCL8, MSH6, ETS1, CAV1, TCF4, CD274, IL1B, KRAS, APC, HLA-G, B2M, ZNF572, ATF6, RUNX1, CCR5, PRKCA

Column: 12916_2023_2866_MOESM2_ESM.xlsx-all_typeCell_cluaster_markers-gene
Caption: P < 0.05. The markers used in this pipeline are listed in Additional file **2**  Additional file 2: Table S2. Markers used in cell subtype analysis pipeline
Genes (510): PDPN, IGFBP6, GUCY1A1, RHEX, MS4A6A, PLAC9, RBP1, COL4A2, GZMK, PECAM1, LTC4S, CLEC4C, TSHZ2, TAGLN, ADH1B, A2M, AIF1, TMEM255B, BCL2A1, HLA-DQA2, ECM1, SERPINH1, TSPAN13, FAM43A, ITGA5, WFDC1, LGALS12, ERG, GJD3, EMP1, VWA5A, KRT5, ISLR, SERPINF1, MRC2, NKG7, S100A12, COL1A1, PMP22, KDR, NUPR1, C1QC, CFH, FAT4, IGSF6, CFD, C2, NCF2, SERPING1, HLA-DPA1, GPR183, SYNPO, SPARCL1, CD68, SERPINI1, RASIP1, PDGFD, ALKAL2, NOVA1, ITGA1, VWF, SMIM22, CAVIN2, LYZ, CTSC, LMOD1, COXFA4L3, TSPAN18, TSPAN8, PLAT, EDIL3, TINAGL1, LHFPL6, PLAAT3, TIMP2, IER3, SOX6, CRISPLD2, MS4A2, SLC18A2, ENHO, IL7R, DDR2, DNASE1L3, CD300A, TUBB, RGS11, CCL5, ADGRL3, SLC2A3, COL5A2, TM4SF18, TGFB1I1, TCL1A, PDGFRA, HIGD1B, COL5A1, RBP5, COL3A1, DUSP5, SPIB, PCDH18, HHIP, VCAN, ACTA2, ANTXR1, KRT81, MAP1B, HSPA6, IL33, PIGR, SLIT3, PTPRB, PDLIM3, CD4, KRT83, OLFM4, CERCAM, PLPP1, G0S2, MUC12, IGLL5, S1PR3, ADAMDEC1, TPSAB1, EMID1, PLTP, CCL3L1, MGP, GATA2, CDH5, SDC2, PLPP3, CTSG, TPSB2, FOXF1, ACTN1, MXRA8, KLK10, MZB1, NRP2, LGALS14, RAB13, CD34, PAPPA, CD59, C1S, LAMC1, FLT1, S100A13, APP, ADGRL2, TFRC, CCDC88A, SLCO2A1, CYP2E1, TUBA1A, ANXA4, CSTA, FCGR3B, CYBB, NEXN, CPVL, EPAS1, CPE, IRF4, RGS2, EVA1B, PRSS23, MMRN2, LST1, TM4SF1, ACKR1, C1QA, PALLD, HLA-DRB1, CST7, COL5A3, NOTCH4, PXDN, ANPEP, NFIB, RHOJ, ITGB2, AGR2, CTSB, ADIRF, CXCL12, FN1, MSRB3, CDKN1A, HLA-DRA, LCN2, HLA-DQB1, FAM3D, MAOB, LMO2, TGM2, RGS5, CSF2RA, ENG, NOTCH3, IFI27, TCF21, CCL2, KRT19, THY1, APLNR, HDC, PLVAP, RGS13, BEX3, S1PR1, GPC6, CRYAB, CLIC3, RBPMS, CNN3, FPR1, XCL2, EMILIN1, CD83, PLAUR, MUC4, CCL17, IRF8, IL1B, TIMP1, RNASE1, COL4A5, IFNG, ECSCR, ANXA11, STAB1, C12orf75, ENC1, PHLDA1, CD24, AGT, RGS1, PITX1, COL4A1, LUM, IL33R, MFGE8, IL1RN, CALD1, GJA1, COL12A1, EDNRA, PROCR, FCER1G, MALL, KRT82, ACTG2, COL15A1, EBF1, NRP1, SEMA6B, NR2F2, FRZB, WWTR1, MYCT1, TCF4, AQP1, CLDN5, FBN1, WFDC11, PTGS2, TPM2, TIMP3, JAM2, CAV1, GZMA, CH25H, FAM167B, PTCH1, HES1, ITGA7, S100A14, ROBO4, FCGR3A, TGFBI, CD36, CSRP2, CD7, NES, NNMT, COL6A2, CLEC11A, SYNPO2, REG4, ARHGAP29, C11orf96, SCARA5, TRPA1, F3, IRAG1, TYROBP, CTSZ, FHL2, ADCYAP1, VWA1, SLC11A1, OLFML3, PCDH17, HEG1, SPI1, KRT8, STMN1, PALMD, MMP1, HLA-DPB1, CAV2, TSC22D1, POSTN, NRG1, COX7A1, MFAP2, CEACAM5, FHL1, APOE, TMEM119, NSG1, RNASE6, LAMP3, IL3RA, PPP1R14A, EGFL7, LTB, IGFBP5, LILRB4, POU2AF1, AEBP1, SMIM5, MYBL2, COL1A2, CXCL8, AKAP12, SOD3, COXFA4L2, TIE1, CCDC80, HTRA1, CRIP2, FKBP11, TREM1, MNDA, FABP5, NPDC1, NOVA2, ID4, SHANK3, ADGRL4, SERPINA1, EMP2, CAVIN3, ADAMTS1, CAVIN1, RAMP2, HLA-DQA1, PLAU, TBX2, LGALS1, SPP1, GJC1, COX4I2, SPNS2, PLD4, APOBEC3A, SULF1, COL6A3, SHE, CXCL14, WNT5A, HSPG2, NEURL1B, EPCAM, BMP4, CPA3, PILRA, CCN2, KLRB1, LDB2, CCL4L2, CPM, LAMA4, CYYR1, FILIP1, HLA-DMB, FILIP1L, FCER1A, LILRA4, CLU, MCAM, KANK3, RAB31, PDGFB, MAP3K20, GGT5, MMP23B, PTN, MPEG1, C1QB, NID1, EBI3, DIPK2B, GNG11, THBS1, RUNX1T1, MDK, CCL19, EXOC3L2, MYLK, ADAMTS9, FAM110D, RGCC, RRAD, IFITM3, ADGRF5, CDH11, HPGDS, RAMP3, CCR7, CD86, C1R, RGS16, DUT, KRT18, RAI14, BGN, MYL9, CYGB, SPINK1, FGL2, ANXA1, FCN1, PDGFRB, GJA4, TMEM158, GZMB, RGS21, COL18A1, PCOLCE, GPX3, HLA-DRB5, EFEMP2, EDNRB, S100A8, SELENOM, SPON2, CCND1, FSTL1, ESAM, FBLN1, FGFR1, TNS1, SELP, PLA2G2A, CLDN3, LAMB1, CCL11, SPARC, MFAP4, PALM2AKAP2, EHD2, STXBP6, DCN, CNN1, MMP2, IGFBP7, PTGDS, MXRA5, LGALS13, GASK1B, DKK3, COL14A1, IGFBP4, ANXA2, ARHGEF15, MYH11, PLN, TFPI, CMA1, FSCN1, COL6A1, CALCRL, FKBP10, EMCN, FCGR2A, CLEC14A, LOXL2, S100A9, JAML, KIT, RARRES2, FERMT2, FZD4, PODXL, CDH13, CD93, CD79A, SCT, CCN1, PLEK, CTSK, SOX4, SOX18, TPM1, JAG1
